Gene lists read by software from the paper's tables and supplementary files (Rummagene). Names were converted to human gene symbols, whatever the organism studied; row order is not kept.

Genes (8): ARHGAP8, BST2, CHRDL1, IL7, MYT1, PRSS2, PTK2, TRIM36
Column: v1.xml-Table_5-Oncogene

Genes (7): BST2, CHRDL1, IL7, PHKA1, PRSS2, PTK2, SRPX2
Column: v1.xml-Table_7-Oncogene

Paper: PMC6135253
